Paper: PMC10791587
Gene lists read by software from the paper's tables and supplementary files (Rummagene). Names were converted to human gene symbols, whatever the organism studied; row order is not kept.

Column: 41587_2023_1751_MOESM2_ESM.xlsx-Supp_Table_9_3_UTR_Sequences-gene
Genes (5): ADAM12 ADAMTS17 APLNR LOX VASH1
